Paper: PMC3251716
Source: Rummagene, which extracts columns of genes from supplementary tables. Genes are given as human symbols even where the study used another organism, and not in the table's order.

Column: v1.xml-Table_1-ID
Genes (5): VAPB, ALS2, SETX, SOD1, SPG11
